Paper: PMC5928607
Gene lists read by software from the paper's tables and supplementary files (Rummagene). Names were converted to human gene symbols, whatever the organism studied; row order is not kept.

Column: mmr-17-05-6311.nxml--Genes
Caption: Real-Time PCR System (Applied Biosystems; Thermo Fisher Scientific, Inc.); primer sequences are listed in **Table I**  Gene-specific primer sequencesMMP-3MMP-9MMP-13ADAMTS-4ADAMTS-5Type III collagenTGF-β1ADAM-12GAPDH
Genes (5): MMP3 ADAMTS5 MMP13 GAPDH MMP9
